Paper: PMC5323444
Gene lists read by software from the paper's tables and supplementary files (Rummagene). Names were converted to human gene symbols, whatever the organism studied; row order is not kept.

Column: WJG-23-1189.nxml--ID
Caption: analysis have been demonstrated to be associated with cisplatin resistance in human cancer (Table **4**)  Dysregulated mRNAs (P < 0.05, FC ≥ 2.0) associated with cisplatin resistanceFGF7HIPK2EDN1CBSPDE3BE2F5PIN1EGFCSF1PCNAENTPD6AKR1C1ASNSBDNFCABYRFGF2SLC7A11TUBB3TWIST1JAG1ANXA11CCL5FGF13IGFBP3KLK6SLC7A8TGM2TLR4XAF1TCEA2
Genes (14): ACTB BAX CCL5 FGF2 HIPK2 HTRA1 PDE3B PTEN SPHK1 TGM2 TLR4 TWIST1 VEGFC ZEB2

Column: WJG-23-1189.nxml--Input_gene
Genes (65): BDNF CACNA2D1 CACNB2 CACNB4 CACNG4 CD19 CD44 COL4A4 COL4A6 COL5A3 COL6A2 CREB3L3 CSF1 CXCL2 CXCL8 DTX4 EDN1 EGF ERBB3 FGF12 FGF13 FGF2 FGF7 FLNC FN1 FOS GADD45A GLS GNG11 GNG4 GNGT1 GNGT2 IFNA21 IL11 IL15 IL2RG IRS1 ITGB3 ITGB6 JAG1 JUN LAMA1 LAMA3 LEPR LPAR5 MAML2 MAML3 MAP2K7 MAP3K13 MPL NRG1 PCK1 PDGFD RASGRF1 RASGRP2 RECK SERPINB5 SOCS2 SPRY1 TGFA TGFBR1 TLR4 VEGFC VTN ZEB2

Column: WJG-23-1189.nxml--Gene_symbol
Genes (30): AKR1C1 ANXA11 ASNS BDNF CABYR CBS CCL5 CSF1 E2F5 EDN1 EGF ENTPD6 FGF13 FGF2 FGF7 HIPK2 IGFBP3 JAG1 KLK6 PCNA PDE3B PIN1 SLC7A11 SLC7A8 TCEA2 TGM2 TLR4 TUBB3 TWIST1 XAF1
